Gene lists read by software from the paper's tables and supplementary files (Rummagene). Names were converted to human gene symbols, whatever the organism studied; row order is not kept.

Genes (162): ADAMTSL1 ADGRB3 AMBN ASPM ATAD2 AUTS2 B3GAT2 BMP5 BOC CACNA2D1 CCNB1 CCSER1 CDC20 CELF4 CENPE CENPF CENPU CKS2 CLSPN CLU CNTN2 CNTN3 COL1A2 COL3A1 CYP26A1 CYP26C1 DACH1 DCC DCX DLGAP5 DLL1 DLL3 DLX1 DLX2 DLX5 DLX6 EBF1 EMX2 EOMES FABP7 FBXL7 FGFBP3 FOXG1 GAD1 GAD2 GADD45G GAP43 GAPDH GATA3 GATM GPC6 GPM6B GRIA2 GRIA4 H1-3 H2AZ1 H4C3 HDAC9 HES6 HMGA1 HMGA2 HMGB2 HNRNPA1 ID4 IFITM3 ITGB8 KCNH8 KLHL35 KPNA2 LDHB LHX1 LHX9 LRP1B MAPT MCM2 MCM6 MKI67 MPPED2 MYT1L NACA NAP1L1 NCKAP5 NECTIN3 NEFL NEUROD1 NEUROD4 NEUROD6 NEUROG1 NEUROG2 NHLH1 NLGN1 NPAS3 NPM1 NR2F1 NRXN1 NRXN3 NSG2 NTRK2 NUSAP1 PABPC1 PARD3B PAX3 PCDH8 PCLAF PCNA PIEZO2 PLP1 PLS3 POU2F2 POU4F1 PRKCB PTMA PTN PTPRD PTTG1 RACK1 RAD51AP1 RGS16 ROBO3 RORA RSPO2 RSPO3 RTN1 RUNX1T1 SAMD3 SAT1 SDK1 SFRP1 SFRP2 SHROOM3 SIX3 SORCS1 SOX3 SOX5 SPARC SPARCL1 SPC25 SRRM4 ST18 STMN2 SULF1 SYNE2 TAGLN3 TBR1 TENM4 TFAP2B THSD7A TOP2A TPBG TPX2 TRPM3 TTR TUBA1B TYMS UBE2C VCAN VGLL3 VIM WLS WNT5A WNT7B WSB1
Column: 42003_2023_4834_MOESM4_ESM.xlsx-Supplementary_Data_4-Unnamed_1
Caption: or pooled hiPSC cell lines were differentiated to cortical neurons using a previously described protocol2**1**  Supplementary Data 1-14

Genes (22): ADGRV1 ASCL1 DCX EOMES FOXG1 GAD1 GAD2 GJA1 GLI3 HES1 HES6 IRX3 NEUROD1 PAX3 PCNA PTN S100B SLC17A6 SOX2 STMN2 SYP TOP2A
Column: 42003_2023_4834_MOESM4_ESM.xlsx-Supplementary_Data_5-Supplementary_Data_5_Marker_genes_used_to_identify_cell_populations_in_the_scRNA-seq_data
Caption: or pooled hiPSC cell lines were differentiated to cortical neurons using a previously described protocol2**1**  Supplementary Data 1-14

Genes (1240): ABCA1 ABHD18 ABL2 ABR ACACA ACADVL ACAT2 ACBD5 ACP1 ACSBG2 ACSS3 ACTB ADAMTS18 ADAMTS6 ADAMTS9 ADARB2 ADGRB3 ADGRL1 ADGRL2 ADGRL3 ADGRV1 ADNP AFF1 AFF3 AGAP3 AGBL4 AGO3 AGRN AHCYL2 AHI1 AK5 AKAP13 AKAP6 AKAP8L AKAP9 AKT1 AMBRA1 AMOTL2 ANAPC11 ANAPC16 ANK3 ANKFN1 ANKRD12 ANKRD17 ANKRD26 ANKRD36 ANKRD36B ANKRD36C ANKRD44 ANKUB1 ANP32A ANP32E ANXA2 ANXA5 AP3D1 APLP2 APOLD1 ARF1 ARHGAP5 ARHGEF4 ARID1A ARID1B ARID2 ARID4B ARIH1 ARL3 ARL4A ARMC9 ARNT2 ARPC2 ARPC5 ASNS ASPM ATP13A3 ATP2A2 ATP2C1 ATP5F1E ATP5IF1 ATP5MC1 ATP5MC2 ATP5MC3 ATP5ME ATP5MF ATP5MG ATP5MK ATP5PD ATP5PF ATP6V0E1 ATP6V1D ATP6V1F ATP9A ATRNL1 ATRX ATXN7L3B AURKA AURKB AUTS2 B3GAT2 B4GALNT4 B4GALT5 BACH1 BACH2 BAG6 BANF1 BASP1 BAZ2B BBX BCAP31 BCAR3 BCAS2 BCOR BDP1 BEX2 BEX3 BIRC5 BIRC6 BLTP1 BMP2K BMP7 BMPR1A BNIP3 BOD1L1 BOLA3 BPTF BRAF BRD10 BRK1 BTAF1 BTBD2 BTF3 BUD31 BZW1 C11orf58 C1QBP C9orf72 C9orf78 CA11 CACHD1 CACNA1C CACNA2D1 CADPS CALM1 CALM2 CAMK2D CAMK2N1 CANX CASC3 CASK CAVIN1 CBFA2T2 CBX1 CBX5 CCAR1 CCDC136 CCDC137 CCDC171 CCDC88A CCNB1 CCND1 CCSER1 CCSER2 CCT6A CD2AP CD63 CDC123 CDC20 CDC27 CDC42 CDC42BPA CDCA3 CDH18 CDK14 CDKAL1 CDKN3 CELF2 CELSR1 CELSR2 CENPE CENPF CENPU CENPW CEP112 CEP290 CEP350 CEP83 CERK CETN2 CFAP126 CFAP298 CHCHD2 CHD2 CHD4 CHD9 CHERP CHMP4B CHRM2 CHST11 CKLF CKS1B CKS2 CLASP2 CLIC1 CLTC CLU CNBP CNIH1 CNIH4 CNOT6L CNTLN CNTN3 CNTN5 CNTNAP2 COG5 COL11A1 COL18A1 COL4A5 COL4A6 COL6A1 COMMD6 COP1 COPB2 COPS6 COPS9 COPZ1 COX17 COX4I1 COX5A COX5B COX6A1 COX6B1 COX6C COX7A2 COX7C COX8A COXFA4 CPD CPSF1 CRABP1 CRABP2 CREB5 CREBRF CRELD2 CRIM1 CRKL CRMP1 CROCC CSKMT CSMD1 CSMD3 CSNK1E CSNK2A1 CSRNP3 CSRP2 CST3 CSTB CTBP1 CTNNB1 CUTA CWC15 CWF19L2 CYCS CYP51A1 DAAM1 DACH1 DAPK1 DBI DCC DCTN4 DCX DDIT4 DDOST DDT DDX1 DDX39B DECR1 DENND1A DENND4A DENND5A DENND5B DESI2 DGKB DIAPH3 DIP2C DIPK2A DLG1 DLG2 DLGAP1 DLGAP5 DLL1 DMAC1 DMD DMRTA2 DMXL2 DNAAF9 DNAJA1 DNAJC19 DNAJC8 DNER DNPH1 DOCK3 DOCK4 DOCK9 DOK6 DPP10 DPY30 DPYD DPYSL2 DPYSL3 DRAP1 DSCAM DST DSTN DTD1 DTNB DTYMK DUOX1 DYM DYNC2H1 DYNLL1 DYNLRB1 DYNLT1 DYRK1A ECH1 EDF1 EEF1A1 EEF1B2 EFNB1 EFS EFTUD2 EID1 EIF2S2 EIF3A EIF3E EIF3F EIF4A3 EIF4B EIF4G1 EIF4G2 EIF4H EIF5A EIF5B ELAPOR2 ELF2 ELOB ELOC ELOVL6 EMC4 EMD ENOX1 ENSA ENY2 EPB41 EPCIP EPHA2 EPHA4 ERBB4 ERGIC3 ERH EXOC4 EXOC6B EXOSC8 EXT1 EXTL3 EYS FABP3 FABP5 FABP7 FADS1 FAF1 FAM117B FAM13A FAM171A1 FAR1 FAT1 FAT3 FAT4 FAU FBN2 FBXL17 FBXL20 FBXL7 FCHSD2 FDFT1 FDPS FER FEZ1 FGFBP3 FGFR2 FGFR3 FHOD3 FJX1 FKBP2 FKBP3 FKBP8 FN1 FNDC3B FOCAD FOS FOXG1 FOXN3 FOXP1 FRAS1 FRG1 FRYL FTH1 FTL FTSJ3 FUNDC2 FUS G6PC3 GABBR2 GAP43 GAPDH GAS1 GATAD2B GCC2 GGCT GINS2 GJC1 GLCCI1 GLI2 GLI3 GLIS3 GLO1 GLS GMNN GNA12 GNAI2 GNAQ GNAS GNG3 GNG5 GNL3 GNPAT GOLGA4 GOLGB1 GPC3 GPC4 GPC6 GPHN GPM6A GPM6B GPSM1 GRB2 GREM1 GRHPR GRID2 GRIK4 GRIP1 GSTM3 GSTP1 GTF2F1 GTF3C6 GULP1 H1-0 H2AZ1 H3-3A HADHA HAPSTR1 HAUS1 HCFC1 HDAC7 HDAC9 HECTD4 HECW1 HECW2 HELLS HERC1 HERC4 HES1 HES4 HES5 HES6 HIGD2A HINT1 HINT2 HIPK1 HIRIP3 HLA-A HLA-B HLA-C HMG20B HMGA1 HMGA2 HMGB1 HMGB2 HMGB3 HMGCS1 HMGN2 HNRNPA1 HNRNPA2B1 HNRNPA3 HNRNPAB HNRNPC HNRNPD HNRNPDL HNRNPH3 HNRNPM HNRNPR HNRNPU HOMER1 HPF1 HSDL1 HSP90AB1 HSP90B1 HSPA4 HSPA5 HSPA8 HSPD1 HSPE1 HTR2C HTT HUWE1 HYCC1 HYCC2 IBTK ID4 IDS IER5 IFI27L1 IFITM2 IFITM3 IFT22 IGF1R IGFBP2 IGSF9 IK IL1RAPL1 IL3RA ILF2 IMMP2L INCENP ING4 INO80D INPP4B INTS6 IPO5 IREB2 IRF2BP2 IRF2BPL ISCA2 ITFG1 ITGAV ITGB1 ITM2C IVNS1ABP JMJD1C JUND KALRN KANSL1 KANSL1L KCNT2 KHDRBS1 KHSRP KIAA1586 KIDINS220 KIF13A KIF1A KIF21A KIF21B KIF3A KIF5C KLF12 KMT5A KNSTRN KPNA2 KSR1 LAMA1 LAMTOR5 LDHB LENG8 LEO1 LFNG LGALS3 LHX1 LIG1 LINGO1 LINGO2 LITAF LMBR1 LMNA LNPEP LPP LRBA LRMDA LRP1B LRP6 LRPAP1 LRRC4C LRRIQ1 LRRTM4 LSAMP LSM3 LSM7 LTAP1 LUZP2 MAGED1 MAGI1 MAGI2 MAGOH MAML3 MAN1A2 MAP1B MAP1LC3B MAP2 MAP2K5 MAP3K2 MAP4 MAP4K3 MAP9 MAPK1 MAPK10 MARCHF6 MARCKS MAST2 MATCAP2 MATR3 MAX MBD5 MBOAT2 MCFD2 MCL1 MCM3 MDGA2 MEA1 MED12L MED13 MED13L MED14 MED24 MEIS2 MESD METTL15 METTL5 MGST1 MGST3 MIB1 MID1 MIDN MIF MKI67 MLEC MLF1 MLLT1 MMP16 MN1 MORF4L1 MORF4L2 MPLKIP MPPED2 MROH8 MRPL13 MRPL27 MRPL33 MRPL47 MRPL51 MRPL57 MRPS5 MSH6 MT-ATP8 MT-CO1 MT-CO2 MT-CYB MT-ND1 MT-ND3 MT-ND4L MT-ND5 MT-ND6 MTCL1 MTMR3 MTNAP1 MYCBP2 MYH10 MYL6 MYL6B MYO9A N4BP2 NAA20 NAALADL2 NACA NAP1L1 NAP1L4 NARS1 NASP NAV3 NBEA NCAPH NCKAP5 NCOA1 NDST4 NDUFA1 NDUFA11 NDUFA2 NDUFA3 NDUFA5 NDUFA6 NDUFAF3 NDUFB1 NDUFB11 NDUFB2 NDUFB3 NDUFB4 NDUFB7 NDUFC1 NDUFC2 NDUFS4 NDUFS5 NDUFS6 NDUFS8 NEBL NEFL NEK2 NEK9 NELL2 NEO1 NES NF1 NFATC3 NFE2L1 NFIA NFIB NHP2 NICOL1 NIPSNAP1 NISCH NLGN1 NLGN4X NLK NMU NOLC1 NOP10 NOP53 NOTCH1 NOTCH2 NOVA1 NPAS1 NPAS3 NPHP3 NPM1 NR2F2 NRBF2 NRBP2 NRG3 NRP2 NRXN1 NRXN3 NSD2 NTRK2 NUCKS1 NUCLEOLIN NUDC NUDCD2 NUP133 NUP153 NUP205 NUSAP1 NXN NXPH1 ODC1 OGT OIP5 OOEP OPCML OPTN ORC6 OST4 PABPC1 PABPC4 PAFAH1B1 PAIP2 PAK2 PAM PAN3 PAPOLA PARD3B PARK7 PARP1 PATJ PAWR PAX6 PBRM1 PBX1 PBXIP1 PCDH11X PCDH15 PCDH7 PCDH9 PCNX1 PDAP1 PDE10A PDE8A PDIA3 PDIA6 PDRG1 PEA15 PEBP1 PEG10 PET100 PFDN4 PFDN5 PGAP1 PGM2L1 PGRMC1 PHC3 PHF10 PHIP PHLPP1 PHPT1 PIBF1 PICALM PIF1 PIK3R1 PLCB1 PLD3 PLEKHA4 PLEKHA5 PLEKHA7 PLEKHG1 PLGRKT PLXDC2 PLXNB1 PLXNB2 PMS2 POGZ POLE POLE3 POLK POLR1D POLR2F POLR2G POLR2I POLR2L POMP POMT1 PON2 POU2F1 PPA1 PPDPF PPFIA2 PPIA PPIB PPM1B PPM1E PPM1G PPM1H PPP1R7 PRKDC PRKG1 PRRC2A PRRC2C PRRT2 PRXL2A PSAP PSENEN PSMA4 PSMA7 PSMB1 PSMB3 PSMB5 PSMB6 PSMC1 PSMC3 PSMD4 PSMD8 PSME3IP1 PSRC1 PTBP1 PTK2 PTMA PTP4A1 PTPN11 PTPN4 PTPRD PTPRF PTPRG PTPRK PTPRN2 PTPRO PTPRS PTPRZ1 PTRHD1 PTTG1 PTTG1IP PUM1 PUM2 PURG PWP1 PYGB QKI RAB13 RAB14 RAB28 RAB8A RABAC1 RABGAP1L RACK1 RAD21 RAD51B RALGAPA1 RALGAPB RALGPS1 RAN RANBP1 RANBP17 RAP2A RAPGEF1 RAPGEF2 RASAL2 RASGEF1B RB1CC1 RBFOX1 RBIS RBM23 RBM8A REPS1 REV3L REX1BD RFC2 RFX2 RFX3 RFX4 RFX7 RGMB RHEB RICTOR RIF1 RIMS3 RNF130 RNF168 RNPS1 ROBO1 ROBO2 ROCK1 ROMO1 RPA3 RPN2 RSL24D1 RSPO3 RTL8A RTN1 RTRAF SAP18 SAP30BP SBF2 SCAF8 SCAND1 SCAPER SCLT1 SCMH1 SCRN3 SDC3 SDK1 SDK2 SEC13 SEC16A SEC24B SEC61B SELENOH SELENOK SELENOW SEM1 SEMA6D SENP7 SEPTIN6 SEPTIN9 SERBP1 SERF2 SERINC1 SET SF3A3 SF3B4 SF3B5 SGCD SH3BGRL3 SIGMAR1 SIK3 SIPA1L1 SIVA1 SKP1 SLC22A17 SLC25A29 SLC25A5 SLC25A6 SLC26A3 SLC27A4 SLC27A6 SLC30A10 SLC35F1 SLC35F5 SLC38A2 SLC44A5 SLIRP SLIT1 SLIT2 SLMAP SMAD2 SMAD4 SMAP2 SMARCA1 SMARCA5 SMARCC2 SMARCE1 SMC1A SMC4 SMDT1 SMIM7 SMU1 SMURF1 SNRNP25 SNRPC SNRPD1 SNRPD2 SNRPD3 SNRPF SNRPG SNU13 SNX13 SNX14 SNX3 SNX6 SOBP SOCS4 SOD1 SON SORCS2 SOS1 SOX11 SOX2 SOX4 SOX5 SOX6 SPARC SPATA13 SPC25 SPCS2 SPDL1 SPPL3 SPRED1 SQLE SQSTM1 SREBF2 SRI SRP14 SRP72 SRP9 SRRM1 SRSF3 SRSF4 SSBP1 SSBP2 SSBP3 SSNA1 SSR2 SSRP1 ST13 ST6GAL2 STEAP1B STIP1 STK24 STMN1 STMN2 STPG2 STRN4 STT3B STXBP5 STXBP5L SUMO1 SUMO2 SUPT16H SUPT3H SYNE2 SYP SYT1 SYT4 TAB2 TANC2 TAOK1 TBC1D32 TBCA TBCB TBCK TCEA1 TCEAL2 TCEAL3 TCEAL4 TCERG1 TCF3 TCF4 TCF7L1 TCF7L2 TENM2 TENM3 TENM4 TET2 TEX11 TEX14 THRAP3 TIAM1 TIMM13 TIMM8B TKT TLE5 TLN1 TMA7 TMED4 TMEM126B TMEM131 TMEM14B TMEM14C TMEM161B TMEM256 TMEM258 TMEM259 TMEM266 TMPO TMSB10 TMSB15A TMSB4X TMTC2 TNFRSF12A TNIK TNPO1 TNRC18 TOMM7 TOP2A TOP2B TOX4 TP53BP1 TPBG TPI1 TPM3 TPM4 TPT1 TRAPPC1 TRAPPC6A TRAPPC8 TRAPPC9 TRIM2 TRIM24 TRIM28 TRIM33 TRIO TRIP11 TRMT112 TROAP TRPM3 TRPM7 TRPS1 TSR2 TTC1 TTC21B TTC28 TTC3 TTK TTYH1 TTYH3 TUBA1A TUBA1B TUBB TUBB4B TXN TYMS UBA52 UBB UBE2C UBE2I UBE2L3 UBE2T UBL5 UBR3 UBR4 UBR5 UBTF UBXN4 UGGT2 UHRF2 ULK1 ULK2 ULK4 UNC5C UPF3A UQCC2 UQCR10 UQCR11 UQCRB UQCRC1 UQCRFS1 UQCRQ USF2 USP10 USP24 USP9X UTRN VAV2 VIM VKORC1 VPS13A VPS13B WBP11 WDFY3 WDPCP WDR7 WDR82 WDR83OS WLS WNT7B WSB1 WWC1 XPO1 XPO4 XPR1 XRCC5 XRN1 YBX1 YTHDF3 YWHAE YWHAG YWHAQ YWHAZ ZBTB20 ZC3H12C ZC3H14 ZCRB1 ZFHX3 ZFHX4 ZFP36L1 ZFPM2 ZFY ZIC2 ZIC5 ZMIZ1 ZMYM2 ZNF281 ZNF292 ZNF385D ZNF462 ZNF503 ZNF652 ZNF90 ZSWIM6
Column: 42003_2023_4834_MOESM4_ESM.xlsx-Supplementary_Data_6-Supplementary_Data_6_Differentially_expressed_genes_per_cluster_for_each_fixation_preservation_method
Caption: or pooled hiPSC cell lines were differentiated to cortical neurons using a previously described protocol2**1**  Supplementary Data 1-14

Paper: PMC10185690
